Source: Rummagene, which extracts columns of genes from supplementary tables. Genes are given as human symbols even where the study used another organism, and not in the table's order.

Genes (214): PRSS8 CD27 KLK11 RGMB CD70 NAAA PCSK9 CCL8 CNTN5 AGRP IL17D TEK LYPD3 SELPLG CRTAM ITGB2 XCL1 CCL3 SELE PRELP GDF15 TNFRSF13B IL4R TNFSF14 TCL1A CA5A TNFRSF6B FLRT2 CCL4 LTBR KLK13 CD200R1 CD4 EPHB4 CDH6 CCN1 TUBGCP5 CHIT1 GPNMB PODXL RGMA SCARF2 CXCL6 CEACAM1 EPHB6 LAIR2 PDGFRA UNC5C FOLR3 CPA2 TIMP4 CD200 NPPB ACVRL1 IL17RA CD163 RETN ANPEP SULT1A1 THBS2 MATN3 ICOSLG AMBP CD207 IL1R2 CXCL10 PRTG GZMA WIF1 CST5 TFPI SORT1 CPM TFF3 IDUA PDCD1LG2 NECTIN4 SEZ6L CCL17 CCL7 MSR1 MERTK MMP7 PECAM1 CTSS RARRES2 CTSD TNR LY9 MMP10 FABP2 TNFRSF10B TNFSF13 CPE IFNGR1 CTRC CCL28 TNFRSF10C CCL19 TLR3 CLEC10A GRN CADM3 CTSZ CRNN PRTN3 SIGLEC1 PLXNB1 SFTPD VWC2 TNFRSF9 CDH5 FURIN MMP12 AZU1 CD6 CSTB FAS CD300C FGFBP1 GFRA3 CNTN1 FCRLB SLAMF7 SCARA5 MDGA1 PAPPA CXCL16 CD84 LTA IL10RB FRZB FLT4 SELP GLO1 CCL24 RET IL1R1 GZMB CD244 ERBB2 SMPD1 CHI3L1 MSLN TRRAP CLEC1B PRSS27 TREML2 CD38 CTSV DLL1 DLK1 PVR CASP3 TNFSF10 IL12B TMPRSS5 CD160 PGLYRP1 HSPG2 CCL13 COL1A1 CDCP1 CD300LF REN CCL11 SPON1 TXLNA MPO IL6R IGFBP7 CCL25 CD40 CXCL1 SPP1 TNFRSF19 SCGB3A2 CCL15 CXCL5 TNFRSF11A NRP2 TNFSF12 GZMH PON3 IL36R TNFRSF4 ASAH2 CD48 TNFRSF10A VSIG2 GPC1 CCL16 ITGB5 MIA ADA TNFSF13B DDR1 CCL23 AXL TF SERPINA12 IL16 MMP3 SCARB2 DRAXIN LPL IL1RN SMOC2 BCAN ICAM2 CTSC EFNA4 WFIKKN1 LAYN
Column: 41467_2022_30208_MOESM4_ESM.xlsx-Significant_GWAS_hits-Unnamed_2
Caption: we first used a liberal significance threshold of 5 × 10−8. A total of **2**  Supplementary Data 2

Genes (274): FCRLB EPCAM BMP6 CD48 THBD EPHB4 CSTB SCARF2 SLAMF7 CLEC10A GPNMB CNTN1 TNFSF12 TREML2 ITGB5 TXLNA MERTK IL4R DKK1 CASP8 SPON1 CD38 TNFRSF9 EFNA4 DLK1 IL6R HSPG2 ACVRL1 CST5 VEGFA TGFB1 TIMP4 CPM CCL7 AGRP GFRA3 CTSZ IL12B SMAD5 CD4 SELPLG BOC LAYN LYPD3 XCL1 BCAN GZMH TLR3 TNFRSF10B CASP3 CA5A FLT3LG ADAM23 ULBP2 SMOC2 MICA BMP4 IL12A CCL8 BLMH TNFSF14 SCARA5 IGFBP7 CHI3L1 MDGA1 LTA SEZ6L TFRC CD27 LAIR2 CXCL16 CPA2 IL17D SCARB2 MSLN IFNGR1 UNC5C PCSK9 CD40 IL15RA CD163 GFRA1 LGALS9 CD160 PECAM1 TNFRSF11A ADAM22 CD244 IL1R1 ASAH2 TNR PGLYRP1 SORT1 EPHB6 CXCL10 CCL11 HSPB1 MMP10 SELP TFPI CCL28 GDF2 MATN3 CD200 NT5E OSCAR CHIT1 ACP5 CCL25 MMP7 CCN1 MSR1 CD200R1 NRCAM IDUA GPC1 CD84 PDGFRA CXCL6 THY1 ADAM8 DRAXIN TNFRSF19 IL36R IL17RA ANPEP KDR SELE MME CCL24 TCL1A CCL3 TNFSF13 SIGLEC9 RETN LGALS8 CD300LF TFF3 RARRES2 CTSC TNFRSF6B IL18R1 PLAT GPC5 IL1RN CCL15 SIGLEC1 REN PDGFB CTSS AMBP TNFRSF10A PLAU PLXNB1 GZMA AXL CXCL5 CDCP1 KLK11 LPL NRP2 MIA TMPRSS5 DDR1 VWF CPE CCL13 CD6 IL33R LY9 CDH6 GRN PRSS8 LRPAP1 FCRL2 NPPB DLL1 FLRT2 FGF23 GH1 SERPINA12 ICAM2 GZMB PRELP FAS MUC16 MPO IL18BP PDCD1LG2 COL1A1 LGALS1 F2R IL5RA IL2RA FABP2 AZU1 ITGB2 LTBR CLEC1B IL16 LGALS4 ADA CEACAM1 KLK8 CADM3 SIRPA RET FRZB F3 THBS2 CD207 SULT1A1 ERBB2 ICOSLG MMP1 PRTG TNFSF13B NAAA FGFBP1 SMPD1 SFTPD FLT4 CRTAM TNFRSF4 KLK14 SCGB3A2 FCGR2B SPP1 TNFSF10 LGALS3 CD300C CXCL1 MMP3 IL10RB PODXL CDH5 CCL23 ADAMTS15 CTSV FGF5 KLK13 CCL19 CTSD PON3 HAVCR1 WIF1 PRSS27 CD70 PRTN3 CCL16 TNFRSF10C CCL17 RGMA RGMB MMP12 CSF3 CCN4 VSIG2 PAPPA CNTN5 CCL4 GDF15 FOLR3 CTRC TNFRSF13B PVR WFIKKN1 VWC2 TEK CRNN NECTIN4 IL1R2 FURIN GLO1
Column: 41467_2022_30208_MOESM4_ESM.xlsx-Significant_GWAS_hits-Unnamed_18
Caption: we first used a liberal significance threshold of 5 × 10−8. A total of **2**  Supplementary Data 2

Genes (331): TUBGCP5 CPM SULT1A1 SCARA5 FOLR1 CD300LF CNTN5 XCL1 TNFRSF11B TNFRSF11A EGFR SERPINA12 CD4 MSR1 IL17C AR SPON1 PRSS27 SCARF2 SELPLG CASP3 EZR SELE ITGAV IL7 S100A12 CTSV BCAN CHI3L1 IL1R2 MMP12 SPARC NECTIN4 CADM3 PPY MDGA1 NTRK3 EFNA4 ACVRL1 FABP2 CEACAM8 PI3 DLL1 CPE AXL CD160 MMP3 AZU1 CCL17 STK4 CRNN LAT RSPO3 S100A11 CD40 TFF3 PDGFRA FRZB PGLYRP1 SPON2 LEP CRTAM EPHB6 PDCD1LG2 CHIT1 ABL1 SPP1 DCN CTRC COL1A1 SDC1 IKBKG CD244 JAM2 ITGB1BP2 ANPEP LTA CD38 CA9 IGFBP1 CCL16 GDF15 CDH3 CCL25 SPOCK1 EGF MMP2 ROBO2 PECAM1 CCN1 TNFRSF10A CSTB EPHA2 REN CNTN1 CSF1 MATN3 TNFRSF13B MANF SIRT2 FGF19 CCL24 ERBB3 CCL23 HSPG2 SFTPD IL16 CCL2 CPA2 HGF CTSL UNC5C TNFRSF21 SCAMP3 CLEC1B AMBP CDH5 ALCAM CEACAM5 IL36R TNFSF13B GRN CTSC FURIN MSLN IDUA DDR1 ITGB5 VIM SCARB2 CX3CL1 TREML2 GLO1 TNFRSF19 IL1R1 PON3 LAYN CCL3 IL18 PODXL CXCL9 MMP7 LYPD3 IL10RB MARCO CD84 RET FABP4 PTX3 IL27 CPB1 FLRT2 GDNF NCAN SORT1 PLXNB1 CTSD CCL19 CST5 KLK6 KLK13 TNFRSF1A HAO1 XPNPEP2 FAS VEGFD BDNF CCL15 IL17D NTRK2 IL1RN ANGPT1 OSM CXCL5 AGRP SEZ6L PRTG ITGB2 CLEC10A KYNU CD300C VSIG2 TNFSF13 NBL1 SRC PVR TFPI2 TGM2 SCGB3A2 CD207 CD200R1 CCL4 MB FASLG CD70 IL12B AXIN1 CCL22 SLAMF1 TEK CCL13 SLAMF7 LIFR TIMP4 TNR DECR1 ADM CSF2RA ACE2 TNFRSF12A NAAA ADA LYN CXCL6 TNFSF11 HMOX1 TGFA TNFRSF6B EDA2R CD6 CEACAM1 RARRES2 CXCL16 TNFRSF1B RSPO1 IGFBP7 MMP10 ASAH2 DNER THBS2 LPL DRAXIN TNFSF10 PRELP WFDC2 CD40LG CD200 TRRAP CA5A NMNAT1 NRP2 ICOSLG IL17RA FOLR3 GZMH CCL8 TNFRSF10B CXCL13 CD163 PRSS8 IL6 SMPD1 CD27 RETN CD48 MIA DLK1 CD93 RGMB GZMA CCL11 TNFRSF10C MERTK CTSS IGF1R KLK11 IL4R TF CCL28 TNFSF14 FLT4 CD5 FCRLB THPO TMPRSS5 PCSK9 EPHB4 CCL20 NTF3 ESM1 SIGLEC1 WFIKKN1 CTSZ CDH6 MMP9 GZMB GFRA3 TNFSF12 RGMA SELP IFNGR1 LY9 PRTN3 TGFBR2 FGFBP1 ADAMTS13 S100A4 CXCL11 CPA1 MEPE LAIR2 TNFRSF14 TCL1A CCL7 TFPI CXCL1 ERBB4 TNFRSF9 NGF GPNMB TLR3 CDCP1 GPC1 IL10 PLAUR ERBB2 ICAM2 CXCL10 LTBR MPO PLXNB3 ANXA1 WIF1 VWC2 KITLG IL6R TNFRSF4 TXLNA FADD SMOC2 SOD2
Column: 41467_2022_30208_MOESM3_ESM.xlsx-Sheet1-Supplementary_Data_1_Information_on_the_proteins_analysed
Caption: indels, identified by high coverage WGS, in relation to the protein expression levels of 4**1**  Supplementary Data 1

Genes (413): MMP2 SERPINA12 TNFRSF11A RGMA ANGPT1 IL12B GDF2 FABP4 BOC SELE CDH3 WFDC2 F3 TIMP4 DLK1 CD163 VWF AMBP KDR S100A4 XPNPEP2 FLT4 CTRC FGF21 NTF3 CD6 LYN CEACAM8 IKBKG PCSK9 CD40LG THY1 ITGB5 VEGFD ANPEP HGF TGFB1 REN SERPINE1 DRAXIN SPON2 MMP1 ASAH2 CXCL11 IL5RA GFRA1 CNTN5 MMP10 JAM2 GPC1 IL1RN THBD CLEC10A TREML2 CPB1 GRN MICA FRZB HAO1 OSM CD84 MIA NTRK3 CCL7 TNFRSF6B RET CCL25 CTSS CASP3 PGF SEZ6L TNR DKK1 NT5E CCL19 FGFBP1 TMPRSS5 TNFRSF9 LGALS9 PLXNB3 AGER AGRP IL7 SRC ADAM23 CXCL1 MATN3 EPHA2 CD300LF SIRPA ERBB2 IGF1R MPO GLO1 ADM SPOCK1 LIFR IL10 ITGAV HBEGF CD48 SCARA5 ANXA1 EIF4EBP1 TFPI2 MMP9 CPA2 MANF FGF5 STK4 OSCAR IGFBP7 CCL16 PI3 SCARF2 MDK CASP8 RGMB TNFRSF1A FCRL2 CSF1 NRP2 CNTN1 TLR3 CA5A DKK4 TNFRSF1B ESM1 TNFRSF4 SULT1A1 IL4R TNFRSF12A PRTG GDF15 CTSZ TNFRSF13B F11R MMP12 LAYN PRSS8 SFTPD SIGLEC1 IL1R2 FOLR1 IL17RA THBS2 LYPD3 GZMH CDH6 CCL2 ERBB4 IL36R CD200R1 KYNU TFRC TNFRSF21 LDLR WIF1 IL17D GFRA3 ACP5 CA9 CRTAM NOTCH3 CXCL6 ITGB1BP2 XCL1 PLAU TGM2 CPA1 TCL1A PPY FOLR3 NCAN EDA2R CCL4 PVR CST5 RETN STAMBP NECTIN4 PRELP IL15RA RSPO3 PLXNB1 IL17C NAAA EGF MERTK PON3 TNFRSF10A SIGLEC9 CD244 PDCD1LG2 LEP FGF23 FLRT2 FLT3LG LPL KLK13 FGF19 IL2RA TNFSF13B CCL11 TNFSF11 IL6R SELP TGFBR2 TNFRSF14 SLAMF1 CHI3L1 AXL ICOSLG OLR1 MSLN LRPAP1 TFF3 PRTN3 SMPD1 CXCL16 TNFSF12 PRSS27 ROBO2 CCL15 ADAMTS15 FABP6 NGF DLL1 IL1R1 VIM CCL3 IL6 CD40 EPHB6 IGFBP2 EZR TNFSF10 WFIKKN1 SPON1 SOD2 ABL1 LGALS3 CRNN THPO SMOC2 KLK6 KLK14 PLAUR LGALS4 AZU1 PDGFB CPM LGALS8 CDKN1A CD38 VEGFA SIRT2 MSR1 CCL17 EFNA4 FURIN KLK8 TNFSF14 CTSL NMNAT1 GZMB IL18R1 S100A11 IL18 CSTB FAS CTSD VWC2 CD4 LTA PODXL SCARB2 IL27 CADM3 MME CD300C CDCP1 GPNMB CHIT1 IL10RB SPARC ULBP2 ADA CTSV CCL20 CDH5 BLMH ALCAM TNFSF13 MEPE GH1 TEK PECAM1 TFPI CCL24 BCAN DECR1 HMOX1 MDGA1 CCL28 SMAD5 ICAM2 F2R CEACAM1 LGALS1 MARCO FADD PDGFA AXIN1 GPC5 CEACAM5 IL16 CLEC1B FCRLB LY9 MMP3 COL1A1 NRCAM MSTN TXLNA DNER CD200 CX3CL1 VSIG2 ITGB2 TGFA CCL22 MUC16 CD27 LAT TNFRSF11B CCL8 ADAMTS13 EGFR BMP6 FABP2 GZMA MB SLAMF7 PLAT CPE KLK11 HAVCR1 EPCAM IL18BP DCN S100A12 CCN1 TNFRSF10B NTRK2 CXCL17 CD5 CCL13 CXCL9 CXCL10 HSPG2 IFNGR1 RSPO1 RARRES2 IL12A CD207 GDNF UNC5C SDC1 CSF2RA SORT1 AREG TNFRSF19 FST CXCL8 SELPLG FASLG CXCL5 PGLYRP1 IL33R PDGFRA KITLG CD93 NBL1 BDNF CD70 SCAMP3 ADAM22 LTBR ERBB3 EPHB4 METAP2 LAIR2 SCGB3A2 ACVRL1 CTSC IGFBP1 SPP1 MMP7 PIGR FCGR2B CD160 IDUA CCL23 ACE2 CSF3 TNFRSF10C CXCL13 DDR1 HSPB1 ADAM8 CCN4 PTX3
Column: 41467_2022_30208_MOESM3_ESM.xlsx-Sheet1-Unnamed_1
Caption: indels, identified by high coverage WGS, in relation to the protein expression levels of 4**1**  Supplementary Data 1

Genes (73): AGER PGF TNFRSF4 KDR WFDC2 TNFRSF10A MPO CD207 ACVRL1 EFNA4 SELP NGF MICA SIGLEC1 GPC5 ERBB4 PCSK9 CEACAM5 AMBP MMP1 CCN1 SLAMF7 ADA GPNMB CXCL9 THY1 CTSZ PI3 TNFRSF10B KLK11 IGFBP7 CRTAM TNFRSF11A TNFRSF13B THBD IL15RA CTRC TNFRSF21 CTSV THBS2 LGALS8 ADAM22 CHI3L1 TNFRSF10C TNFSF14 GFRA1 CD40 CADM3 SCARB2 MMP10 SCAMP3 PLAU AGRP AXL LGALS1 SMPD1 IL5RA HGF CD48 TEK CXCL8 ERBB2 CCL17 RETN EPCAM AZU1 MSLN OSCAR TREML2 CPM STAMBP CX3CL1 ANPEP
Column: 41467_2022_30208_MOESM6_ESM.xlsx-Table_S4-Supplementary_Data_4_Multivariable_regression_for_the_final_model_after_backward_stepwise_regression
Caption: original SNV-sets. Out of the SNVs that remained after backward stepwise regression (Supplementary Data **4**)  Supplementary Data 4

Genes (285): H4C2 TNF STIMATE-MUSTN1 APOM ADAMTS13 H2BC12 PHF7 ETHE1 MYMK PRRC2A HLA-DQA1 CEACAM19 ATXN7L2 C4B PSRC1 GTF3C4 NT5DC2 TMEM167B NEU1 NEK4 LYPD5 GBGT1 H2AC12 IGSF23 ZNF576 REEP3 PLAUR SLC10A2 IRGQ PVR PRSS50 ITIH1 H1-1 STRN4 PLCL2 TSBP1 CXCL17 KCNN4 CCR3 ATP4A CCR1 ALS2CL HLA-DQA2 ITIH3 DNAH1 SKIC2 H2BC3 CADM4 GLYCTK LY6G5C RIPOR2 TWF2 MSH5 SLC44A4 DTYMK AMIGO1 WDR82 CELSR3 HSPA1A PHLDB3 LSM2 LTB TAF13 H2BC5 H3C4 NEU4 OR10J1 ABHD5 VARS2 H2AC11 CFB RASIP1 CHPT1 IL12B SMG9 PRR19 SAMD4B REXO4 MPIG6B IZUMO1 SURF2 TMEM145 CCRL2 MUCL3 H3C3 H1-6 H3C2 TNNC1 MUSTN1 GFI1B GAL3ST2 ADRA1B ACKR1 DDR1 NELFE SURF6 OR5K4 BAP1 CPOX STAB1 LRFN1 STAB2 SRRM5 ABHD16A AIF1 PRKD2 LY6G6D ADAMTSL2 PAFAH1B3 PSG6 SAPCD1 BTNL2 TLR9 PINLYP TNFAIP2 CCR5 FKRP OR5AC2 OBP2B HLA-DQB2 WDR47 CRIPTO RNF145 LIPE CSNK2B ABO EGFL8 FUT1 ATP6V1G2 LTF NISCH SORT1 ZBTB12 SLC26A6 IRGC SLC6A20 MICA VARS1 HLA-DRB1 CISH SFTA2 LY6G6F SPCS1 TMEM89 H4C4 GPR15 EXOC3L4 HFE LY6G6C BIVM-ERCC5 TAP2 NT5DC3 RFT1 H4C9 UTP20 CLDND1 ING5 PPT2 HSPA1L PRRT1 UBLCP1 EHMT2 SYPL2 ALAS1 VWA7 PLEKHG2 MYBPHL H2BC11 SURF1 SYCP3 BCAT2 OR5K1 H2AC4 FGF21 HLA-C ERICH4 FYCO1 F12 FAM163B ST3GAL6 DCP1A GABRR3 DDAH2 H3C1 STIMATE NCKIPSD CCR2 H4C3 MED22 CACFD1 UQCC5 LYPD3 FUT2 CACNA1D CA11 CEL GRIK5 CYP21A2 GTF3C5 D2HGDH HSPA1B CCR9 SLC2A6 RPL7A CXCR6 MYBPC1 GNL3 SLC1A5 ATF6B BCL3 LRRC2 ZNF575 H2AC7 H1-2 ACKR2 RALGDS DXO C2 H4C1 HLA-DOB COL7A1 CYB561D1 CNFN NRBF2 PBRM1 LZTFL1 C4A CELSR2 RTP3 PDCD1 H2AC6 SFMBT1 TEX101 PAF1 LY6G5B CFAP276 ATG4B CIC HLA-DQB1 GNPTAB HLA-B EBF1 FCER1A C6orf47 POC1A OR5K2 TTC1 UQCRC1 BAG6 GLT8D1 TKT GPANK1 MEGF8 TNXB DCBLD2 PSMB9 PPM1M NCR3 LTA MAMSTR NTN5 PSMB8 PRKCD GTF2H4 CADM3 XRCC1 ITIH4 STKLD1 H1-4 ELAPOR1 OR5K3 TMIE ZNF428 SURF4 FKBPL JMJD1C ARHGEF3 WHR1 SEMA3G TAP1 LST1 SPAG17 MARK4 CLIC1 PSG7
Column: 41467_2022_30208_MOESM7_ESM.xlsx-Sheet1-Unnamed_4
Caption: 34 Trans-associated loci were identified for 31 proteins in the SKAT analyses (Supplementary Data **5**)  Supplementary Data 5

Genes (31): EPCAM PECAM1 VWC2 IL6R SIGLEC9 PODXL SELE CTRC CCL4 CCL13 MUC16 MME LRPAP1 CTSZ NRP2 FLT4 CDH5 LGALS4 GRN PDGFRA PRSS27 IL12A ICAM2 CCL19 GZMA CD84 F3 TEK CCL17 TNFRSF10C CXCL5
Column: 41467_2022_30208_MOESM7_ESM.xlsx-Sheet1-Unnamed_20
Caption: 34 Trans-associated loci were identified for 31 proteins in the SKAT analyses (Supplementary Data **5**)  Supplementary Data 5

Genes (1178): DYDC2 INSM1 STRN4 ABCA6 LRRC8A BABAM2 BLTP2 PCSK9 GJB7 ZNF585B MCL1 POLK CSNK2B MYPN SLC44A4 LRRC75B SPTBN5 RREB1 GCNT4 THBD NPC1L1 HCN3 A1CF CFHR2 ASGR1 OR5T2 NLRC5 RIPOR1 ANKRD36 SUSD2 LPA ADAMTS13 DCST1 AMN OR10Z1 MTMR3 GNL1 SMG6 PRSS53 DGKB PCSK7 OR10X1 SLC33A2 TM6SF2 LRP2 SRP14 SNRPC OR10V1 TEF SLCO1C1 ENDOV GPSM1 ZBTB41 OR13C8 WHRN OR5B2 SLC6A19 SAMD15 HFE C9 CSF3 PTPN3 MS4A4A SPEM1 EXD1 UVRAG SLC34A1 ANGPTL4 GCK VPS11 DCBLD2 VARS2 HLA-C APEH ALOX15B LCMT2 GIGYF2 EIF4G3 VSTM4 ERI1 TRIM31 CTNND1 OR12D3 YDJC CSTL1 HCAR3 FCRLA CPNE1 STAG1 P2RX7 IL27 ABCB11 NBPF3 PTPN23 GPR39 VSX1 SLC17A3 ATP1B2 GBGT1 KRTAP5-7 GRIN3A NSF FBXL19 SPTA1 SLC17A4 HLA-A EFHD1 IFT172 PTH RIN3 EVA1A MSANTD1 MRS2 CYP2A6 ACAP1 EPHA1 VTN FKRP HLX SREK1IP1 CASR UHRF1 FAM167A TMEM236 DXO UGT1A5 BAIAP2L1 SLC22A7 SLC12A3 GGT1 GNL3 UGT1A7 HKDC1 STRA6 IDI2 PPARG OMA1 NDRG4 NAT8 WDR81 GPR155 FFAR4 MEN1 ZNF322 ZPBP2 UGT2B7 H3C12 MAPT CCHCR1 SALL1 HERC4 SPPL2C MYCT1 HLA-G DNAH11 AGER CLDN14 DHCR7 BACE1 SLC39A13 SAG OBP2B NFATC4 ZNF512 DOCK6 CD248 CERS2 TAP2 ZNF318 TAFA3 MXD3 GOLM2 MAP3K11 PLG IHO1 LRRC37A2 LKAAEAR1 SIRT4 MUC22 DHX58 NAT2 SEMA4C CES1 PLCG1 RASIP1 USP4 TRIM15 SLC4A1 NSD1 TFAP2D FAM234A IGFBP3 CPSF4 H2BC13 SERPINA1 FOXA3 ST3GAL4 LAIR1 SIRT3 FUT2 GTF2H4 FGF23 PGBD1 SLC12A4 PDPR HOXD12 SHROOM1 AMPD3 EIF4E C8orf82 ANKRD31 IZUMO1 TLCD1 SERPINF2 KIFC2 MAST1 FIZ1 ZKSCAN4 HBQ1 QPCTL POLR2A CWF19L1 AGPAT4 KRI1 ABCC2 EPB41L5 HLA-DPA1 MRPS34 GH1 ZNF554 EDC4 AFF4 PACSIN1 ZNF285 OR9G4 H1-2 TSFM SGSM1 IFITM2 HLA-DRB5 WASHC3 PSORS1C1 BCKDK RIPOR2 UPB1 STRC H4C2 PROM2 TOMM40 OR2B11 CD93 KIAA0319 TTLL4 RNFT1 SERPINA5 TBCD GAB2 NGEF TFR2 TNK1 CST9L SURF2 ADAMTS4 REXO4 CYP24A1 H1-6 ICAM3 OR4B1 FLT3LG SHLD2 HSPA1B TRIM46 CSTA CABIN1 APOC4 GOSR2 TMPRSS6 LRP4 GATM MYRF SP1 PYGB CNOT1 KANSL1 GC SCARB1 THADA NXPH4 SEMA4G HGFAC TRAF4 H3C11 PRAM1 TDRD12 FCGBP CWC27 ABCG8 ZC3H7B PIEZO1 DRC3 NEURL4 GHSR MYBPC3 GPBP1L1 MACF1 DAG1 GET4 GABPB2 OR5J2 BTBD10 CDSN EHMT2 DUSP23 KDM6B MAP4K5 FAHD1 TMEM106C TPTE TRIM38 TPCN2 MICB ZNF652 PSRC1 LY6G6F PFKM STK36 COL2A1 HYPK BAG6 CUX2 SLC22A5 HSD17B14 PNLDC1 NR2F6 ORC4 KIF17 CCDC158 SAMM50 TPSB2 EEF1AKMT3 GPX1 ZNF789 INHBC MAP3K5 HLA-DQB1 C3orf62 SLC2A9 MYO15A ITSN2 PFKL RAPSN ZSCAN12 DNAJC13 CLNK MTCH2 ELP5 CAVIN4 ATG16L1 RFX4 POC5 KLHL27 IRF3 CACFD1 CABP1 WRAP53 NEK8 NBEAL1 ATP8B2 CELSR2 PRR21 NFATC3 LTA EPB41L4B MYLIP NR1H3 ARHGAP27 PKLR SURF6 PRRC2A DGKD ACO2 CD33 TRIM27 IQGAP2 ZNF816 VPS26A BOLA1 DCPS PTPRH SHF ZNF676 CTRL OR6P1 CEACAM20 BSN TBKBP1 OR2B2 TONSL WDR1 SART1 NR1H4 BLTP3A ZNF346 ZBTB10 FCGRT CRIP1 PHLDB1 BRD2 TUBD1 SLC22A4 OR5B12 TNFAIP8 AP5B1 G6PC2 USP19 SLC2A2 INPP5D SSTR5 FAM170B BMPR2 TIRAP APOB GPLD1 CRP LMAN1L GLS2 CDC25C ITIH1 MLH1 NECTIN2 DCAF12 CNTROB CDC42BPB FUS MDH2 SLC5A6 PRSS1 SERPINA10 PDE4A MYO5B CELSR3 TNXB APOL3 GYPB SIPA1 GPANK1 IKZF3 NOSTRIN PKD2 TMEM171 MCCD1 NEU2 CLEC4M HERPUD1 PDILT SPECC1L TMEM116 FGF6 TECPR1 MON1A LRP1 CPS1 DLG5 CST1 ZNF233 CYP2R1 PSMB10 ZKSCAN3 PAFAH1B2 SPATA21 H1-5 RAVER1 HECTD4 DDX50 ACP1 APOE TP53BP1 H4C3 ITIH3 OR8U1 NRXN2 ZNF717 BRCA1 NCAN STAB1 PXN NADSYN1 BNIPL ZNF229 HIP1R FAM47E PSMD3 MPV17L2 PKD1L3 PPP1R18 TTC39A UMOD PRRG2 GAL3ST3 C11orf16 LPL MARCHF8 APRT DNAH2 NDUFS3 FZD9 OR10J1 UGT1A6 C4B HNF1A OR4X1 TRIM64C DAPL1 TTK CEACAM19 GOLGA4 PVR RCN3 ONECUT1 ELL2 ATAD2B NEIL2 R3HDM2 MESP2 NR0B2 ZNF800 SLC22A16 SH3YL1 FDFT1 CD300LG SPATA31H1 COBLL1 HAL ERICH2 PEX6 CCNT1 MICA SACK1E LDLR RPL7A TNFSF13 ATF6B MACROD1 KCNJ12 SCAND3 TMC6 GUCD1 CALCA IRF2BP1 AGBL2 PIWIL3 YWHAB MTMR11 RAB3IL1 TBX2 BTN3A2 OTUD7B NOP58 RASGRP2 ZNF316 SPEG NEK4 TYK2 CNNM3 SLCO1B3 MSH5 PARVB VPS13A DDR1 SSTR4 RAI1 FCGR2A ACP2 PKD1 NKPD1 GMPPB MTX1 IL1RN ZPR1 ZNF16 NT5C3B ZNF585A ACOT13 SAPCD1 MARVELD3 ANKH IFI30 ANGPTL8 EPHA2 IL6R HMX1 SHBG HLA-DQA1 PMF1 ZNF668 CDH3 PTPRJ UGT2B15 PLCB3 SENP3 RICTOR ATG4D GPIHBP1 SPOUT1 ZNF142 FGF21 BUD13 GUCY2D RORA SLC35G2 AKR1C4 PSMC5 SLC22A11 SPDYE3 GTF3C2 FCHO2 GALNT5 MYO7A PRR12 LILRB2 RIC1 PKHD1 VWA7 GSDMA KLF1 RPUSD4 MPIG6B PDXDC1 UGT2B11 OR5D13 NFKBIL1 PRDM5 CYP1A2 DNM2 HACD1 C12orf43 ZKSCAN8 WDR87 SUPT6H NYNRIN IGF2R SLC16A9 CBY1 FYCO1 CACNG1 MYO9B GSDMB ALB CDKN2C CCDC92 CYP21A2 DYRK4 MUC4 LIPG OSGIN1 SNN KDELR3 ZBTB17 NBPF10 MUC6 SLC39A12 HS6ST1 H2AC1 PEAK1 PCNX3 USP35 ZNF292 ZFP91 CNTN5 SPCS1 AP1G1 SPP1 PRKRA NAALADL1 DNAJC30 CIMIP4 ALMS1 OR6K3 MEIOB TRAF3 ARHGEF19 CLCNKB TMEM102 ZNF646 HJURP CHD3 TACR2 CACNA1S BTN2A2 ANKDD1B SMARCA4 PXK OR2T2 MRPL18 PLA2G1B FER1L5 ERMP1 XRCC3 TMEM273 TBL2 SLCO1B1 DLK1 NECAB3 UGT1A8 OR12D2 CARS1 GOT2 TULP4 SNX8 CSHL1 H3C3 CENPW CARMIL1 SULF2 ACVR2A ACSS1 MED22 ZBTB7B GSTT2B ADAMTS3 MLXIPL PPM1K SLC7A9 SLC39A8 ABCC6 DOCK7 GPT CADM3 SLC30A5 HSPG2 HLA-DQA2 CST3 SIDT2 NPBWR2 SLC22A12 PAPPA2 ZSCAN31 ESPL1 NLGN2 NOSIP QRICH1 TRIM58 ESR1 OR4X2 TNFRSF11B GOLGA6L2 ZHX3 MAPK8IP3 EFNA3 UGT1A10 ZBTB4 FAM131C H1-1 ZNF768 PLA2G4B ZNF419 USP40 SULT2B1 MYH7B SLCO1A2 RNF123 SLC22A3 NRN1L TCF19 LRRC24 FOXO3 KLRC3 TRIM39 L2HGDH C6orf15 ANXA9 OR2J2 CIMIP7 ALPL HSD17B13 MAS1 GOLGB1 OR6Y1 GCDH CCDC77 NUP93 AKR1C3 SPHK2 ELL3 TNFSF12-TNFSF13 APCS MSR1 COMMD5 PRB4 BCAM CBLC MAP3K4 PDHB UGT2B17 ARHGAP17 FLRT1 LYLDT1 TAS2R31 CHRNB2 LCAT UBD DDOST ACTG1 MUC1 ZNF518B DDX28 IP6K2 GOT1 APOA1 GHR BCAT2 HYOU1 CHRFAM7A FBXO42 SLC22A1 DCDC2 POM121 ZBTB42 PLEKHM1 ITIH4 KLHL29 BTN2A1 HSPA1L PARPBP COL11A2 FREM3 NTAN1 ECM1 HLA-DRB1 RHD MROH2A DHRS13 AGMAT MEPE DNASE1L3 ENTPD6 CYB5D1 EGFL8 DNAH1 AKNA BTNL2 GLP1R MLXIP SLC39A3 RPL3L DOC2A YIPF2 NUDT19 TLCD3B TAOK2 TRIB1 AP3S1 MT1A ASGR2 MST1 PARP9 WDR72 AFG2B SIGLEC1 KCNK4 F2 AP4E1 PSMB9 C4A ANK1 POLR1G GATAD2A TSBP1 KLHDC7A DGKQ H2AC16 SORT1 TREH ZBED8L PSPH RPLP0 TH MLNR GINS1 PGAP6 ABCG2 ADAM15 TMC8 ANGPTL3 TNFSF11 FCRLB MUC21 ACADS NRTN BTN1A1 MYPOP CD68 MINDY1 ATP23 SLC35G5 HLA-DOB SPEM2 LEMD2 ZNF750 ANKRD35 FRK CDH15 DNMBP ABO ZC3HC1 MSRB1 LILRB5 SLC2A6 WNT4 KCNK6 AEBP1 FOLH1 ADGRD1 FCGR2C ZNF112 OASL IP6K3 EIF4A1 PTGER4 GIPR ANO5 H2AC6 PYGM MUCL3 PMS2 CD109 DPEP1 ERBB2 UGT1A4 ECE1 CETP MED24 SCAMP3 FDX2 LEPR UFSP1 POR PCSK1 HLA-DPB1 FCER1A SLC47A1 CLEC10A PEPD CIMAP1A POU5F1 C6orf47 SLC14A2 SYT7 FNDC1 CAMKK2 EHBP1L1 TRIM26 ATRAID PBRM1 SYNJ2 ABCB4 HS3ST6 SENP2 SLC35G6 TAF4 CAD FANCD2 RAB5C CTU2 MPHOSPH9 GGTLC1 CST4 SOD2 FAM222B HK1 RALGDS BAZ1B ARHGAP39 RAD51AP1 APOA4 ZNF335 TRMO MAP2K3 FCGR3A APOC3 DUS2 MFHAS1 TNFRSF13B TNFSF12 TRIM54 SLC30A10 SLC15A2 ZNF563 RGS17 SCAF1 HSPB9 MRPS24 KNG1 TMC4 PDE3B RHPN2 TBC1D2B GPSM3 HPN SH2B3 FXR2 SLC17A2 APOA5 CDC25A SH2D7 INS-IGF2 SAT2 MYBPHL MET PRMT6 APOH NAPB ZNF251 MMP15 NF1 TDRD10 RP1L1 SFTA2 SH3TC1 TSSK6 SENP1 HLA-DQB2 PLA2G12A NUBP2 PFN4 ZSCAN26 GYPA TAS2R43 B4GALNT3 PLA2G15 NDOR1 RSRP1 C4orf36 BMP8A TDP2 GZF1 EXOC3L4 ADH4 RAP1GAP DHODH MT1E TRPM8 UBE2H RORC ZGLP1 PPM1J HLA-B OR8J3 PMFBP1 SURF1 ABCA1 MAP1A DTX3L STAM JAK2 KIF27 H2BC1 ASB8 ANKRD36C NTN5 MAJIN KDF1 SPSB3 MAP1S LRRC8E CORO7-PAM16 SHARPIN LIPC CHUK EIF5A RPL8 HNF4A MBOAT7 UGT1A1 RPP21 PNPLA3 FCGR3B TMPRSS11E DLG4 ZFP36L2 RHCE IGFALS ZNF641 S1PR3 QTGAL MUC3A UGT1A9 FCGR2B XPO6 SLC34A3 GPN1 PRSS3 PITPNM2 RUNX3 SLC25A45 SUN2 CRAMP1 NPAS2 SFMBT2 GLYCTK TRIM5 EIF2B4 HPR CRHR1 PGGHG DVL2 YY1AP1 SOX7 ANKRD11 SLC22A2 EDEM3 STKLD1 UGT1A3 AQP10 RBM47 AP1M2 ATP8B1 ABCG5 CTSS TMEM9B SYPL2 ADAMTSL4 TAGLN CGNL1 JMJD1C CAMK2B GPR180 WDR5B RBM6 BLTP1 HERC5 HIGD1B SGTA SOS2 CTAGE9 CCDC184 HSPA4 FNDC3A NEXN MTMR9 SIK3 CERT1 PTPMT1 NINL PPT2 TMEM119 ITPR3 KYAT3 SLC30A8 CCDC88B SBNO1 AXL TWF2 CHRNB1 RUFY2 CLDN23 ALDH5A1 SLC2A11 P2RX4 ANKRD36B H1-7 RNF213 RECQL4 LIPA AMT CLPTM1 SEC16A BAD NEK9 MMP9 STH ASCC2 RNF5 MADD OR10R2 ABHD12 VARS1 NOTCH4
Column: 41467_2022_30208_MOESM8_ESM.xlsx-Sheet1-Unnamed_1
Caption: were analysed using SAIGE-GENE, where the CommonRare SKAT function is not implemented. In total, **6**  Supplementary Data 6

Genes (237): IL36R SEZ6L MATN3 AMBP CD160 IL16 CASP3 CSTB SELP IL6R TNFRSF19 DLK1 SERPINA12 CCL25 PRTN3 HGF CTSD FLRT2 SCARF2 AXL FCGR2B CXCL16 RETN XCL1 SORT1 IL5RA VEGFA CST5 ITGB2 CPE CEACAM1 TEK MMP3 MPO DLL1 CD6 LAIR2 ADAM22 TNFRSF1B IL1R1 FLT4 CCN1 DDR1 CTSV F2R LTBR CD200 EFNA4 CD27 GPNMB MMP10 CASP8 TNFRSF13B CA5A PGF CD244 CD300LF CPA2 CRTAM CCL13 RGMA IL15RA LYPD3 HBEGF CD48 SIRPA CADM3 NAAA KLK13 MERTK ERBB2 MSLN SLAMF7 TREML2 TNFRSF10A SELPLG TNFRSF9 TFPI LGALS1 MDGA1 WFIKKN1 CHIT1 TGFB1 TMPRSS5 THBS2 CD207 MMP1 LGALS3 PDCD1LG2 AGRP LY9 VSIG2 MMP12 ULBP2 IL10RB PLAU BLMH IL1R2 CXCL10 SIGLEC1 IGFBP7 PVR TNFRSF10C CTRC PI3 OSCAR TNFSF12 IFNGR1 NECTIN4 IL4R MMP7 ADA NRCAM CCL23 IDUA FOLR3 CDCP1 CNTN5 EPHB6 CLEC1B F3 RGMB TCL1A VWC2 CLEC10A ACP5 CCL8 ADAM8 CD70 GPC5 SULT1A1 STAMBP RET CPM KLK14 TNFRSF11A TFRC SCARA5 CXCL1 PON3 FCRL2 PRTG CD38 CCL3 DRAXIN TLR3 IL2RA NT5E RARRES2 CD5 SCAMP3 TIMP4 HSPG2 CCN4 TNFRSF6B TNFSF14 AGER FCRLB CX3CL1 KDR IL17RA GLO1 GPC1 ANPEP TNFRSF4 EPCAM FAS LGALS9 MSR1 CHI3L1 SPON1 CRNN FGF5 MICA TNFRSF10B TNFRSF21 THY1 CXCL6 PDGFRA CDH6 ICOSLG HAVCR1 FABP2 LGALS8 CD200R1 LAYN WFDC2 CXCL9 SCARB2 BOC SFTPD CXCL5 SIGLEC9 CCL24 FRZB ITGB5 CCL17 IL12B MIA CTSC CCL16 ERBB4 KLK11 GZMB IL18R1 IL17D LTA CNTN1 GRN TNR CTSZ CCL15 ADAM23 SMPD1 LRPAP1 IL33R PCSK9 CEACAM5 PODXL AZU1 SMOC2 KLK8 DNER CD300C GDF15 TNFSF13 HSPB1 CD40 NGF ACVRL1 CXCL8 UNC5C CTSS GFRA1 PGLYRP1 ASAH2 THBD
Column: 41467_2022_30208_MOESM5_ESM.xlsx-TableS3-Supplementary_Data_3_SKAT_results_for_Cis-associations
Caption: A total of 2**3**  Supplementary Data 3

Paper: PMC9085767
